Paper: PMC5740901
Gene lists read by software from the paper's tables and supplementary files (Rummagene). Names were converted to human gene symbols, whatever the organism studied; row order is not kept.

Column: 13072_2017_167_MOESM10_ESM.xlsx-BRM_shBrm-nearestTSS
Caption: based on ChromHMM annotations including promoters and strong enhancers (Fig. 3d, Additional files 9, **10**)  Additional file 10. BRM ChIP-seq peaks in shNS, shBRG1 and shBRM. Peak locations, chromatin state annotations and nearest gene annotations of BRM ChIP in the three knockdown conditions
Genes (54): DUS1L MRPL40 PCDH7 CHMP6 IRF2BP2 EXD3 PLOD2 RNASE4 EEF1A1 ENPP6 CLTC ENPP3 PGK1 METTL9 COPS7B NDUFS7 SULF1 NSFL1C C11orf24 ZNF581 FDFT1 MAP1LC3B RAD54L2 CDK6 DDX55 SGTA SNX5 CPPED1 CUL4A CCR4 ZFP36L2 TIAM2 STX16 FGFR3 PTP4A1 ANKRD40 AGBL5 PASK TNRC18 MIDN NME1 RAB11FIP2 PTMA PSMF1 ZCCHC2 TRIM71 HECTD1 MAP3K15 FZD5 BRF1 PUS7 FCGR2A CXorf51B SLX9
